Gene lists read by software from the paper's tables and supplementary files (Rummagene). Names were converted to human gene symbols, whatever the organism studied; row order is not kept.

Genes (369): ABAT, ABCB11, ACAD11, ACADM, ACE2, ACOD1, ACOT9, ADA, ADAM30, AGL, AKR1C1, AKR1C3, ANO6, APOL2, ARHGAP27, ARHGAP30, ARHGAP9, ARHGEF39, ARPP19, ASCL1, ATF3, ATG14, ATP2B2, ATP4A, ATP8A1, B2M, BAG3, BAP1, BCAS4, BCL2A1, BHLHE41, BIRC5, BOC, BTG2, BTG3, BTN1A1, C3orf85, C7, CBR4, CBY1, CCDC102A, CCDC59, CCL2, CCNA2, CCNB1, CCNF, CD163L1, CD2, CD27, CD274, CD3E, CD4, CD40, CD6, CD74, CD83, CDC25B, CDC40, CDCA8, CDH13, CDHR2, CDKN1A, CDT1, CENPF, CES4A, CFAP206, CFAP96, CHI3L1, CHIA, CLEC4A, CLEC9A, CLIC2, CMTM3, CNN1, COL6A5, CORO1A, CPED1, CPT1C, CSF2RA, CTLA4, CUX2, CXCL9, CXCR6, CYBB, CYP2J2, DDIT3, DEPDC1, DMGDH, DMXL2, DNAJB1, DND1, DOK1, DOK2, DOK5, EGFL8, ELOVL2, EML4, ENTREP1, ESPL1, EXOC4, EXPH5, F13A1, FADS2, FANCD2, FAT3, FBN3, FBXO32, FBXO40, FCGR3A, FCN2, FCRL5, FERMT3, FGL2, FGR, FMO4, FN3K, FRMD5, FXYD5, GBA3, GBP1, GBP2, GBP5, GBP6, GDPD1, GIMAP1, GIMAP4, GIMAP5, GLDC, GLIPR1, GLP2R, GLS2, GNA15, GOPC, GPR68, GRAP2, GUCA2B, GZMA, GZMB, GZMK, GZMM, HABP4, HAL, HEATR4, HJURP, HK3, HLA-A, HLA-DMA, HLA-DMB, HLA-G, HMOX1, HOMER1, HS3ST2, HSPA6, HSPB1, HTATIP2, HYAL3, ICOS, IDO1, IGFBP2, IGFLR1, IL15RA, IL18BP, IL18RAP, IL1A, IL21R, IL2RB, IL2RG, IMPDH1, IRF1, ISG20, ITCH, ITGAL, ITGB2, ITPRIP, JAK3, JCHAIN, JUN, JUNB, KCNJ2, KCNN3, KIAA2012, KIF18B, KIF22, KIT, KLRD1, KRT78, KRT79, KYNU, LAG3, LARS1, LAT, LCP1, LDHA, LEPR, LGALS1, LGR5, LILRA6, LOC102723407, LPCAT1, LPCAT2, LRRC40, LSP1, LY86, MAPK4, MARCHF3, MCOLN3, MFAP2, MGAM2, MGAT4A, MKI67, MLPH, MPEG1, MROH1, MST1R, MYBL2, MYCL, MYO15B, MYOZ1, MZB1, NAP1L1, NCAPD2, NCAPH, NDUFA5, NFATC2, NFIL3, NHS, NLRC5, NLRP3, NR1D1, NRROS, NUBP2, OLR1, ORM1, OTOL1, P2RY14, P2RY6, PAK5, PDCD1LG2, PDLIM7, PGD, PIK3R5, PKDCC, PLA2G2D, PLBD1, PLCZ1, PLEK, PLEKHO2, PLIN2, PLSCR3, PLSCR4, PLXNA4, PNPT1, POMC, POU2AF1, PPARGC1A, PPP1R15A, PPP1R9B, PRF1, PRKN, PRUNE2, PSMB10, PSMB8, PSMB9, PSTPIP1, PTAFR, PTGFR, PTPRCAP, PTPRT, PYROXD1, RAC2, RASGRP4, REST, RFX8, RGS19, RHBDF2, RNFT1, RPL5, RPS20, RRM2, S100A13, SAA1, SAMD1, SAMHD1, SASH3, SCNN1A, SDS, SEBOX, SELE, SELPLG, SEMA4A, SFTPD, SH2D1A, SIT1, SKAP1, SLA, SLAMF7, SLAMF8, SLC13A1, SLC18A2, SLC25A29, SLC25A48, SLC26A8, SLC2A6, SLC30A4, SLC46A2, SLC6A9, SLC7A3, SLCO2A1, SLCO4A1, SLFN14, SNTA1, SORBS1, SPC24, SPTB, SRXN1, ST14, STMN1, STX11, SUPT3H, SYK, SYTL3, TAF7, TAP1, TBXAS1, TESPA1, TFPI, THOC6, THUMPD2, TICAM2, TICRR, TIMP1, TLNRD1, TLR4, TMEM17, TMEM260, TMEM35B, TNFAIP2, TRA, TRAF3IP3, TRB, TRIB1, TRIB3, TRIM64, TROAP, TRPM2, TRPV2, TSPAN33, TUBA1B, TUBB, TUBG2, UBD, UBE2C, UBE2N, UGP2, UHRF1, WARS1, WAS, WDR5B, WDR86, WIPF3, XDH, ZBED3, ZC3H12D, ZFP42, ZFP91, ZKSCAN2, ZNF311, ZNF445, ZNF852
Column: 40104_2025_1317_MOESM1_ESM.xlsx-Table_S2-Unnamed_1; 40104_2025_1317_MOESM4_ESM.xlsx-Table_S2-Unnamed_1

Paper: PMC12765310
